Source: Rummagene, which extracts columns of genes from supplementary tables. Genes are given as human symbols even where the study used another organism, and not in the table's order.

Genes (2262): IRAK1, STMN3, TBX4, ITGA1, HRH3, MCFD2, GLO1, CDC14B, HOXB8, ARPC1B, PIPOX, TCP11L1, ENOX2, CRACR2A, PLA2G2A, MED18, BAHCC1, BMP8A, VCX3A, TTC6, CCDC149, MUC5AC, CAMK2B, C14orf132, ZNF569, AGPAT2, GUCY1A2, SMUG1, ZNF233, XKR6, GTF2I, CACFD1, CFAP43, KREMEN2, PRAC1, ZNF586, PNMA6A, SLC25A27, ENO4, UFM1, PPP1R1B, DNAJC22, GTF3C4, HYDIN, SGMS1, SFMBT2, CARS1, WDR72, GABRD, PPFIA2, CCDC40, ATRX, DENND1A, RARB, CYP39A1, GHRHR, SLC1A5, KCND3, ALDH2, CDCA7L, COL4A3, TYRP1, TRIM68, VKORC1L1, PER2, FAM110B, MMAB, CCDC102B, BIK, CHAC1, PHAF1, SMCO3, TBC1D5, OGDH, GRPEL2, ZNF566, EHMT1, MRTFB, ELAC1, PPP1R14C, KCTD1, LRRC8A, NECTIN3, FAM184B, WAS, INSYN2A, MEX3C, CERS1, IGFBPL1, LRATD2, CLTRN, TSC22D3, LGI4, CXorf58, JMJD1C, SLC31A1, SLC30A4, LRBA, CNKSR3, PPM1H, SPTY2D1, MMP24, ATP2C2, FLRT1, EFCAB12, SMAD4, ACSM1, C1GALT1, IFI35, ZNF615, ARHGAP4, KYAT1, NANOGP8, MDH1B, BEND4, C20orf96, PCDHB14, GLOD5, BAIAP3, TTC16, LMNTD2, RSPH1, ENOSF1, WDR5B, ZNF449, EXD1, NEURL1B, UNC5A, COPG2, PNPLA3, ARHGAP32, MET, SMOC2, QSOX2, FKTN, HIF1A, INPP4B, VWA5B1, ANO7, TAOK3, ELK4, SUN2, TBCEL, MEI1, SMO, LYRM9, LAT2, HID1, ZBTB34, NWD1, ACAT1, RXRB, ZNF12, H6PD, ZNF19, ACSL4, ANKH, GDF11, UBQLN1, C1RL, NUAK2, KIF21B, ZER1, MMP7, ZNF610, PKNOX2, PHLDA1, SESN2, PDE2A, CEBPB, DKKL1, GALNTL6, PLD1, MYO6, CXCL12, GRIK2, PYURF, XIRP2, FOXH1, CADM1, CIAO3, PMPCB, BLOC1S6, DKK3, NBPF1, GOLGA1, SCUBE2, ZNF674, NPY4R, PFKFB1, RANBP2, KCNMB4, FAM149B1, ITPRID2, SCNN1D, ARHGEF2, AMOTL1, SHISA8, ABL1, BHLHE41, NRARP, EME2, UNC5C, SAMD15, ZBTB16, PHYKPL, KLRK1, LGI3, CFAP157, EPHA3, KCNJ2, COPZ2, PPP1R3D, GALNT16, KLF9, PMEPA1, TTC28, TBL1XR1, HSD17B2, TSPO, PKLR, SUMF2, TSPAN4, PDIA5, MSLN, CLPX, GALNT3, EEPD1, RABGAP1, ARC, CCDC175, TMEM106B, RPE, MOB3A, LRP1, TENM3, SRSF8, NCOR2, RGP1, HSBP1L1, VHL, GPC6, PLEKHH1, TMEM176B, H2AJ, DENND6B, C9orf85, FGFRL1, EXD3, KAT6B, BEND7, SPDYE21, EHBP1L1, STARD4, QTMAN, PHF21B, RGPD5, KLF7, QSOX1, TMEM184A, POLR1F, SMIM45, CEBPZOS, ADRB1, PURA, SERPINB6, KLF12, AIDA, A4GALT, UPK3A, BCAM, CLUL1, ACADL, YIPF6, EFCAB13, C10orf143, TNNC1, PGAP3, SLC2A10, SEC16A, ZNF736, ASTN1, RNF20, BET1, BHMT, CHRNA7, ATOH1, ZIK1, LSMEM2, HACL1, ZMYM2, CAPZA2, CDC14C, DPYSL5, MTHFD1L, PEX10, ITGA6, CBR4, SLC16A9, GP5, VASH2, MIA3, TBC1D3G, EPHX2, C12orf60, WDR91, CDH26, H2AZ2, ZNF772, OR5B12, C1orf53, SEZ6, TBPL1, PPP4R4, PHGDH, TRIM44, ORM1, PAQR4, NKX3-1, ZFP82, WNK2, CEMP1, HEMK1, CXCR5, VAX1, CFAP206, IL17REL, ZNF383, SPIN2B, NEK8, KLF4, SGSM2, ZNF814, ADTRP, TMC7, RCBTB2, COL12A1, SLC25A16, LCN15, KIF26A, BCL11B, ZNF676, OGT, ZC3H11A, ADCY7, COG5, LYNX1, CCT6B, SLC5A2, MAPK6, PLXND1, SPIN1, FOXP1, RAMP1, RNF224, UHRF2, TACC2, UNKL, BEX2, DENND3, ZXDA, MED22, ASRGL1, ZNF681, CIMIP2B, TGFBR1, SLC1A4, TDRD1, NAP1L1, SIRAL2, PCDHGA11, SPDYE2, RPS6KC1, FAM120C, DCAF17, EXOSC2, LRGUK, ZNF503, TNS1, PTGR2, PHLDB2, GABRB3, ZNF671, UBE2E3, NINL, ZNF354C, EXOSC5, PCDHGB6, TMEM86A, GPRASP2, FAM43A, TRUB2, PTPRO, ACTL10, B4GALNT4, ZNF688, PRMT6, PI4KA, AGXT, ERCC6L2, F7, PRKG2, SFTPA2, RALYL, APBB1, NFIL3, ZFAND1, CTH, NDUFA5, IGBP1, PCDHB11, ORC5, BRSK2, PPIL6, GPD1L, NAA35, ZSCAN31, ARL15, CYSRT1, RAB36, PPM1L, AK8, ZNF737, CAB39L, FBXL4, HSCB, KIF1A, ABCB4, CYP2W1, HERC3, ZNF652, FARP1, SEPHS1, CUX1, GPR4, PTPRQ, ZBTB5, E2F5, CNTRL, SLC7A1, CREB3L2, CREB5, CFAP47, HERPUD1, CENPS, CNGB3, ZNF517, MMP16, SPON2, IRS1, DBP, GGT1, GOLGA6B, PPARD, BRAF, KCTD7, CDK9, ZNF99, TBX3, COPB1, RGPD6, TMPRSS2, GPC2, LHFPL4, INHBB, SURF1, EPG5, KCNQ1, POTEH, GTF2IRD2, MCCC2, DNM1, RTL6, CA8, IFT27, CYREN, CRLS1, RTN4R, CHMP3, MST1, DHRS7, ZACN, BMPR1B, CLIC4, LYRM1, SLC4A4, ZNF724, CCDC148, CHRNA2, CAMSAP1, KCTD12, GPT2, RIT2, PLA2G15, HSPA12B, HRC, CATIP, SEC14L5, GTPBP2, MACF1, S1PR3, TLL2, DEFB132, UBE2J1, ECI1, NPTXR, SLC4A10, FAM8A1, ZC3H7B, ATF2, RYBP, TPRN, RNF141, ZNF783, C2CD4C, ZNF728, EPB41L5, RPRML, DGKB, CSRP2, LGALS4, SPART, THPO, HSD17B7, ING3, CCDC14, DYNC2H1, HYCC1, FGF21, SLC1A1, WRNIP1, D2HGDH, GMNC, BMF, MCCC1, IGFBP2, ZNF623, MARF1, CCDC78, ENOX1, INSC, SDS, MIPEP, ELFN1, ATP8A1, PCDHGB4, DTNA, MBOAT2, FSTL1, DNAL4, RIC8A, CUEDC1, ADPRHL1, DDX60L, ZNF829, PNLIPRP3, PLXNB3, ZNF560, ZNF492, CAT, SLC6A17, MEIS3, CYTH3, RAB6C, BCAR3, CAPN9, TMEM80, CLYBL, GPRIN2, SPTBN2, BACH2, ELP1, ZNF132, CA2, ZNF345, TBC1D4, SENP6, ANKS6, RBM24, MBD3L2, SSBP2, CELSR1, ZMIZ2, ZNF22, FGFR4, GCNT1, PCDHB2, PRSS8, SPATA6, LRRC7, CFAP65, TBC1D3K, DCST2, GCAT, OSBPL1A, LRSAM1, RAB27A, PRKACB, GPSM1, ARHGAP9, PCDHGA4, IFTAP, OSBPL5, HOXB13, HESX1, LUC7L, SMARCA1, NPIPB2, RAPGEF4, CHSY1, ELP4, RERG, IGF2BP3, MIPOL1, PTPN4, THBS3, ZNF189, DNAI7, BBIP1, SCRN3, ELOVL7, PCDHGA12, GABBR1, TRPM4, PTH1R, PLXNA3, DLGAP2, SMAD2, TRMO, ST8SIA4, RAB14, PRR36, MED12, ZNF727, MORN5, DNAH5, AP1S3, ERN1, COLEC12, RNLS, KLHL7, MIA2, COL10A1, LHX4, PKP2, SLC2A11, ITGA2, DDX43, GIMAP6, TOM1L1, ZNF862, PYCR3, DNASE2, MRPS16, NIPSNAP3A, PLEKHM3, AACS, NMRK1, APOBR, PCDH17, NPW, DEF6, TFCP2, NPIPA7, LRRC69, SLC11A2, MYH7B, GRID2IP, ERGIC1, PPL, BMAL2, CPAMD8, LRRC63, RBM33, RASSF4, XPOT, APOD, RIMS1, PCDH7, CRTC1, ZMAT1, SUGCT, TMEM232, PLCB2, OBSCN, F8, ANKRD24, DEFB126, MORC2, UBE2H, B3GALT9, PCDHGA6, HIPK4, RALGDS, IGSF1, GRIK5, PDE9A, OPN1SW, OSCP1, PTPRC, ATE1, FAAH, ARHGEF26, SHLD1, SHISA3, SEC31B, TSPAN12, TWF2, ST8SIA6, AHNAK2, PEX11G, MDGA1, GARS1, FIS1, PCDHGA8, RGMB, STXBP5L, MAP1B, BARX2, CCDC200, SLC7A5, C20orf144, SRL, GDPD1, OGDHL, TTC21B, MIMS2, PSD4, CACNA2D2, ARHGAP28, ZNF324B, PABIR3, STEAP1, RINL, NINJ1, RC3H2, PKIB, PCDHGA7, PTPA, H3C12, USP25, MEFV, DENND1B, ZNF568, DTNB, DPP7, TRIM17, TSPAN18, TRADD, POLR2M, RASEF, ELFN2, CLEC11A, MCUB, ZNF214, MGMT, NCOA7, PRKCH, ZNF442, PTGR3, POU6F2, ZNF846, LARP6, TSEN2, BBS10, CNDP1, FBXW4, PLCB4, TMEM267, ANTXRL, RERE, NUDT2, SLC35A2, ENDOG, WNT8B, NFATC2, PGGHG, ABHD14A-ACY1, SHANK2, SPDEF, VEGFB, ST7, KATNB1, NR2C2, GALNT7, XBP1, ANO9, OSBPL2, PCLO, SLC26A5, GRB10, ZBTB18, PDZD8, COBLL1, POTEE, MSRB2, USP43, ZNF460, RASSF9, TNFRSF11B, ZNF24, FHIP1B, TAB2, CFAP92, ATP8A2, MAB21L4, APLF, ZNF333, AJUBA, RPS6KA6, HEMK2, AJM1, DNHD1, FBXO15, RPL36A-HNRNPH2, SNAPC4, SAXO1, WNK3, CDK8, RHBDD1, CAMKK2, IFT74, ABCB7, EGFL7, EYA4, NAV3, NDRG3, FBXL20, OR52N5, GPHA2, RBKS, OXCT1, GKAP1, CDC37L1, RNF208, ZNF843, BAIAP2L1, OSBPL8, C11orf58, CALD1, CCDC180, UVSSA, BTBD10, FKBP10, PNPLA4, PTP4A3, ZNF850, CANT1, RGPD8, PPARA, ZNF30, CD38, TMEM38B, NANS, DNAAF6, ATXN3, NSG1, ROBO3, CEP126, PRSS16, CTXN1, TMEM100, COL26A1, LRRC61, FBXO7, ZNF729, COL25A1, PDCD2, MX1, SLC10A7, LRRN1, FBLN2, SI, PDZD4, SLC22A11, EPRS1, TTC29, TMEM229B, IL38, CFAP410, DOK6, DSC1, TCAIM, PAX1, UNC80, CDC42BPA, ZNF559-ZNF177, GRM4, ATP11B, SHANK3, FAM167A, JMY, MAK, BICRAL, FAM177B, NREP, SARS1, KCNG3, ZMIZ1, NXT2, ERBB2, EPB41L4B, PHF14, ESRP2, BCL2L13, SSTR5, ATP6V1C2, MIOS, SYTL2, ZCCHC3, BBC3, GTF2IRD2B, GLE1, CASKIN1, CECR2, GADD45G, CREBRF, STC2, ZNF665, CALML4, RBIS, PWWP2B, RAB39B, OPRL1, PCDHGB2, CHD3, MYLK, PGS1, PCED1A, SYCP2, LCP1, VWF, ZNF282, SEMA4A, CHD6, SLC43A1, EBF3, PIM1, RAB37, LPAR3, EPPK1, STYXL2, ZP1, ZNF821, ISL2, EPHA6, ZNF516, TMEM91, ZFP14, RAB19, EFR3B, SOCS2, EXPH5, CREB3L4, SYNM, TIRAP, TNNT1, ADAMTS15, TXNRD2, CNTN2, NUTM2A, PCDHB13, MBP, FRMPD2, ZNF140, CC2D2A, CCDC171, TOMT, COG3, PDCD4, SPECC1L, PPP1R15B, TNS4, ATG10, KCND2, PUM2, THNSL1, CHLSN, RMI1, NHERF2, COLQ, FAM185A, ZNF3, METTL8, TICAM2, SMIM10L2A, SPNS1, PSEN1, COMT, DOC2B, ZNF624, BMAL1, IL1RAPL1, ATP8B2, ZBTB43, MYCBP2, GLIS3, GRIN1, ZNF713, NFRKB, LTN1, SEL1L, IMPG1, FBXO43, ZNF181, APBB2, SOX12, SURF6, IQCN, ZNF432, ZNF606, CAMK2N1, KIFC2, NOL3, FOXB2, HMX1, MRPL42, QNG1, ZNF33B, HSD3B7, SLC25A53, CUL7, SPDYE2B, CARTPT, DPP4, STKLD1, ARVCF, SEMA6D, CRYM, BROX, PKIG, KRT14, MMP11, ZBTB6, STOM, ASZ1, FAM20C, BRI3, SMARCA2, TMEM245, C2orf92, RAB40C, ZNF726, LIX1L, FTCDNL1, PRRC2B, BCAT1, SLC25A36, ARHGEF9, KDM7A, ANKK1, SHLD2, RWDD2B, ZNF547, PCDHGA5, VPS41, RABL2B, ZNF43, INHBE, PCDHGC5, ZNF419, SGPL1, SNTA1, CACUL1, LYPD6, WNT4, IQGAP2, DEPTOR, FAT1, FOXA1, WDR31, HSD17B14, ZBTB26, ZNF582, PATZ1, SLC25A32, ACADSB, SPOCK1, C4B, CACNA2D4, VLDLR, SLC38A4, ZNF429, PHKA1, GABRG3, ZNF85, SOX6, RELN, PPP3R2, GRAMD1A, FUT1, NUCKS1, PPP1R26, VSIG10, DNAJB5, STAG3, PIK3AP1, MCF2L, ZNF347, NHLRC2, VASN, FAM120A, TSNARE1, PAQR8, UCHL1, AVEN, MAPK8IP2, DPYD, DYNLT2B, RARRES2, CDK20, MAGED2, CTNNAL1, TNIK, RSL24D1, ZNF83, DNASE1L1, SPACA9, SLC12A3, YIPF4, USP9Y, CDON, ZNF397, ZNF454, VPS13A, FOXN4, GMDS, CCDC50, CDH8, CDNF, NSMF, RNF32, NETO1, RAB31, THSD7A, AQP7, PIK3CB, IGF1R, SGSM3, ZBTB11, FBXW2, DBN1, PRKCD, MYO15B, NALF2, RPS6KA2, TNFRSF9, GNB2, MYLK4, BTD, TMEM8B, DERL3, CCDC60, GP1BB, OTOGL, SP9, GOLGA8B, PDE3B, HPDL, MLLT6, ZNF501, CAMKV, RABL6, THUMPD1, TNFRSF25, TERT, SAYSD1, MYOZ3, ACSL6, AGTRAP, SLC35F2, PCDH20, EMID1, AFF3, TRAPPC2, FOCAD, AP4M1, ATP6V1E2, BCL2L11, SLC18A2, PIGL, ZNF320, CIMIP6, C9orf152, PRKAR1B, CNGA1, REPS2, CPNE6, ARHGEF25, PTX4, MNX1, SYCE1, KLKB1, NPIPB4, SCN1B, ZNF445, LRRIQ1, DPH7, PCDHGB3, SUSD6, FZD5, ZC3H10, DIS3L2, ATF7IP2, DNAJB9, ZIM2, RDH11, FDXR, SDSL, POLR2J2, ZNF66, TBC1D8B, SNED1, TLCD2, FSD1L, CD177, ZNF510, ZNF835, IFT70A, KCP, SLC25A33, PSMD13, ZNF732, UAP1, CD151, RETREG1, CD2AP, PDSS2, TMC6, EFNA1, CAPS, PCDHGA3, POLI, TTC7B, IL1RN, LCOR, ZNF775, ANGPT2, TMEM158, LEKR1, SEMA4D, RIMBP3C, SLC9A3, HRK, ANKAR, ZNF677, RABL3, CEP120, FANCF, FSCN1, CYB5D2, DRC3, TRPM5, SMCO2, GNAQ, CEL, TARS1, SLC44A5, EIF4EBP3, GTF2E1, GRPR, CIMIP5, QRICH2, DYNC2I1, ZBTB33, HOXB9, FRA10AC1, TSC1, RNF41, OR5B2, PUM3, SLC15A2, ZNF382, FADS2, TBC1D14, FOXP3, GNA12, NLRX1, TXNIP, ADGRF5, NPDC1, OR4M2B, UNC13C, ARHGAP8, DCDC2C, ALDH1A3, CADM2, SHMT2, DDIT3, PCCA, BKGD, CFAP144, GOLGA2, DNAJC10, EAF2, S100P, GOLGB1, EFCAB6, MARS1, ZKSCAN1, DEAF1, TMEM204, CTDSP1, ZFP41, ZFP2, PPM1M, TEX22, ARHGEF6, PRAG1, ERMAP, NPIPA6, HACD1, MROH8, KLHL24, SAXO2, HES6, BAIAP2L2, ACOXL, ZNF780A, AGBL3, TIAM1, AQP3, CYRIA, TNFRSF19, ZNF675, HMCN2, WDR19, MPHOSPH9, TACR1, GDF1, TNK2, RSPH3, CFAP69, TECPR1, RAB30, ZIC3, KLF10, DEGS1, RABL2A, ANGEL2, CIMAP1D, PIK3IP1, ZNF875, GCNT2, TARS3, MATK, RHOQ, SRPK2, EIF2AK1, DHRS12, GLDC, TBL1Y, TTC39B, TM4SF18, DSC2, AHR, C19orf67, HPS4, RYR3, ZNF229, RELL2, SACS, BEST1, HDX, TMEM187, CHRFAM7A, FUBP3, NPPC, THRB, KRCC1, SLAIN1, ZNF100, HNRNPA1L2, ACACA, TAF8, RFK, CCDC83, METTL15, FAM219B, FSTL4, CLGN, HBP1, GOLGA8A, PRAC2, APLN, THSD7B, FJX1, DCUN1D5, CSNK1E, PELI2, FBXO28, LIG3, ARFGAP3, RIMS4, BRD3, SPATA24, IRX2, FUZ, ARSD, KATNAL2, CBS, CYP2R1, POTEG, NXF2B, LRRC24, FANCC, HEPACAM, PLD6, MYT1, TMEM98, ATRNL1, NVL, ZNF546, AGTPBP1, NUDT13, STAT6, F2R, TRIM3, ATM, TTBK2, POT1, RGS12, KIAA1958, CCN3, TBC1D13, GPR146, MPDZ, CA3, CCDC159, SPATA31C2, BRPF3, ZNF135, MYEF2, CARF, RPL10L, ERVFRD-1, DIPK1B, PLK5, TAB3, C1QTNF8, HLA-DRB1, NCF1, HPGD, FXN, AP2A2, RXRA, SHISA2, ACKR2, SPRY1, CORO2A, RSPH14, PARP8, CRAT, HBQ1, RIBC1, ZNF467, KDM6A, TP53I11, POU3F2, ICAM5, MPI, ITGB4, DHRS3, GSDMD, DNMT3A, ENPP3, FKRP, KLHL32, OR2A7, NAV1, GPR107, RNF138, ZCWPW1, TRIM14, ZNF79, EFHC2, DNAJC30, COQ4, FAM228B, HSD11B2, KCTD5, CBLN2, ACYP2, TMEM268, IZUMO1, UAP1L1, ZNF616, LRRC26, TCTN1, TMC3, ARRDC1, IZUMO4, PDPR, CTDSP2, KCNH6, GREB1, ABCA1, ACOX2, YARS1, PHPT1, HYI, DDC, HSPA13, RASSF8, CRACR2B, NAALAD2, RAI2, BAZ2B, FAM174B, SIGIRR, SHC2, MBD3L2B, FAM76B, TMEM178A, PDE4C, MTA3, CBFA2T3, TMEM59L, SNX30, WDR13, GATAD1, ZNF680, FOXD1, LRRC9, PMAIP1, ZPBP2, PCDHB6, MAN1B1, PSPH, POTEM, CNTN5, C2orf72, RAP1GAP, SLC2A12, RAB17, CA13, GPCPD1, RIPOR2, COMMD3-BMI1, TRIM13, ANKRD63, SLC24A5, SLC25A2, ZNF25, TNFSF4, FAM78A, LIN7A, NAA80, R3HDM2, DIRAS1, EPC2, COL9A3, IQCE, ROPN1B, BEX4, NR3C2, HTR2C, ZNF253, ABCA2, FRMPD1, UTRN, KCNQ5, RGS16, CSDC2, DCUN1D1, RAMACL, SHROOM2, POU2AF3, IRF7, TM9SF3, ABLIM2, CTSO, VCX3B, FZD9, TRAK2, ECPAS, ZNF559, VPS54, EPHA7, CA1, SLC25A30, SPTBN4, RPS6KA3, ZNF283, TOP6BL, IGF2, AUH, CFAP46, TUBE1, FOLH1, NR1D1, ADM2, GRN, PGM3, STUM, COXFA4L2, GLT1D1, EIF3C, ACTR3C, SETBP1, CACNA1H, DDIT4, RIOK3, REXO2, NIBAN2, NFAT5, KCNH8, KCNN2, RAB6D, RNF152, DST, ZC3H6, FAM117B, SGCE, KCNRG, CHRNE, MOAP1, TNKS2, LOC102724023, KDM4A, PHF2, COX7B2, ZNF506, ASPNAT, ZNF708, SPATA1, TMEM17, KLHDC10, RAB5A, ZNF221, PRAMEF12, BSPRY, CCDC30, RASA4B, ZNF93, IL25, AK3, SLC25A37, SVEP1, ATG2B, KRTAP5-9, TINAGL1, CASD1, NAALADL2, SYT4, MEST, TRIB3, PDK1, MGAT4A, PMS2, SESN3, ARF5, SETDB2, PLA2G7, OTULIN, ZIC2, ERICH2, TRMT11, RGS7BP, NPIPA1, ICE2, AK9, CBFA2T2, FICD, PDLIM5, SESN1, PBLD, NELFB, ABHD14B, EIF3F, SUDS3, CROCC2, MED27, CCDC90B, GNG4, NSMAF, AKAP12, HDAC4, GOLGA6L4, MME, ADAMTSL4, SLITRK6, SEPSECS, TRPC7, SLC13A3, KCNJ11, MRPL41, EMB, METTL2B, LATS1, GNMT, LRRC27, KBTBD11, AADAT, ACAD11, TMEM140, PTGFR, PLA2G5, RBL2, RNF125, PASK, GUCY1A1, HTR3A, ATXN10, STXBP5, PRR5, STK31, SLC29A4, BARX1, JDP2, BICD1, ZNF334, BET1L, DCUN1D4, ZNF780B, DNAH6, AARS1, FSIP1, SIDT2, DEUP1, ABCC4, EEF2K, KANSL1L, GTF2H3, CMTM2, DHRS13, CAMK1, LONRF1, ZNF599, TBL1X, RIC3, VCF2, ALG13, RTN1, PRUNE1, ZNF528, LTBP2, VAV2, JAG1, PLPP7, VEPH1, CGNL1, KLHL3, GPR158, FAR1, ASB1, STK32A, MOV10L1, ANP32B, ZNF300, LZTFL1, ARID3C, TRPV6, TRPC1, TRDMT1, ZNF74, FBLN1, MYO7B, BSN, OLFM2, PTPRN2, ESRP1, GTPBP6, FAM217B, RPS19BP1, IARS1, SEPTIN2, LRRK1, HILPDA, NRTN, PIK3R1, ZNF415, GAS1, FAAH2, NR3C1, LARGE2, GLIS2, BLNK, PKP1, KIF27, FAXC, B4GALNT2, GNAO1, NCR3LG1, CCDC51, DUOX1, NUCB2, PRR15L, NR1D2, FGF12, SYT6, LRIG1, LRP11, CFTR, ZNF217, ADAMTS1, UBAC2, COL14A1, PLCH2, PIK3C2A, ZFAND2A, CAMKK1, OPLAH, PLPPR1, CEMIP, DCDC1, PARP11, SLX4IP, WNT3, TLK1, PCNX4, RIMBP3, EMP3, NLRP12, FBXW5, SLC39A10, KATNIP, NPTX2, PAN3, MANEA, DSG2, TTLL6, NNMT, SOX13, ODAD4, NFIB, PNPLA7, PEG3, HDHD5, SLC6A9, IKZF5, OCRL, UPK3BL2, PDE10A, GARIN5A, ANP32A, CHST6, KLF8, PJVK, DSE, ZNF578, SLC3A2, SERPIND1, ATF3, WDR5, OR2A4, IGSF9, GRB14, ZNF793, DCAKD, TANC1, C5, MAF, PTPRM, LRRC56, LHX2, SLC44A4, CUBN, SLC44A1, EIF2AK3, KLHDC9, SLC25A25, CDKN1C, GET4, NUDT3, TJP1, DET1, COL1A1, VCX2, ZDHHC21, ZBED8L, IFT140, PCDHB5, GLT8D1, TUT7, RPL7A, ZNF605, ANK3, ELMOD1, WDR35, STING1, TEF, GIT2, IMMP2L, GIGYF1, SPTLC1, GNAZ, PKHD1L1, ULBP1, RAB26, ATP6V1G2, MERTK, HOMER2, EPHA10, ZP3, ZIC5, SIRT5, ZNF257, SH3GLB2, PPP3R1, VWDE, NCAM2, CAP2, ZNF493, SLC25A47, MMD, DGKH, SPATA4, MAPKAP1, L3MBTL3, PABPC1L, IGIP, DENND11, DNAH8, PBX3, PRXL2C, ZNF658, GNG13, DISP3, SAMD5, ZNF48, LANCL1, TRIM5, ZNF607, COL4A5, ZNF195, PNLIP, SCD, JADE3, ZNF502, SOX8, TRA2A, STEAP2, ACAP1, ZSCAN5A, TBXAS1, SLFN13, GRIN3A, ZNF248, TSGA10, CCDC59, CCDC186, TRIM66, ENTPD2, LIN7C, PRUNE2, PRPH, MYO1A, SAMTOR, GSTO2, COL17A1, MSMP, USP47, LRP12, KALRN, FITM1, MAPK10, MOCOS, COL28A1, SLC35F5, MEGF6, ZNF841, AKAP6, LOX, HOXC5, B3GALT2, NUP93, OLFM1, TLCD4-RWDD3, SLC29A3, PCK2, TRMT10B, AOC1, STXBP1, ORAI3, FYRD1, ZNF277, SECISBP2, NIPSNAP1, NPIPA5, PDZRN3, TSPYL2, GRHL3, C1QTNF6, FBXL8, NUTM2D, MLLT3, ANKRD31, TM7SF2, HTR5A, IL17C, MAJIN, ISX, PLGLB2, KLHL1, NLRP11, MLST8, PLXDC2, UTS2B, GPR179, METTL25, OR51E1, DLX1, FBXO25, STK39, TTLL1, MXD4, PAK1, BLTP3A, SOX4, ERICH6B, PDK2, HUS1, CPNE3, CYP2U1, FGFBP3, ZNF585B, SLC7A11, APC2, MAP2, SEMA3D, FMR1NB, ADGRL2, ARRDC3, TLN2, TES, SPNS3, TMEM145, ZNF558, ZFHX4, NPIPB5, NIBAN1, NPIPA8, SLC22A10, FBXL17, ADAMTS13, ERBB3, ZXDB, DEGS2, RFX3, NEO1, CPLX1, FEV, PDGFA, P3H2, CCDC102A, ATXN7L1, TCP11L2, UBN2, GLIPR2, CATSPERG, ZBED3, LY6E, PCDHGB1, CCDC85A, ICA1, ENDOD1, TFDP2, P2RX6, STAB2, PCTP, PALM2AKAP2, RYR2, ACKR3, DUSP22, SDHAF4, PEA15, SLC22A3, COQ5, SMDT1, RAB40A, RCN1, WBP11, POTEJ, CLDN8, RFPL2, CNTNAP1, RNF222, C9orf72, SERGEF, RPE65, C9orf43, AK5, SREBF2, RNF187, PNCK, SPAG8, SEMA3A, AKAP9, ACP3, TRIM43B, ZNF84, CFD, NDP, SLC22A31, TENM1, ACSS1, XPA, HPN, TIGD6, RCAN2, CAPN5, TLE3, ZNF555, CCDC136, RWDD2A, PERCC1, ACSS3, SKAP2, ADGRG6, PPFIBP1, GTF3C5, HLF, ASNS, AK7, RHOU, HGD, PCDHGB7, PIEZO1, RAD23B, CNOT12, DMGDH, KCNAB2, APBA1, CCDC191, ACSBG2, SLC45A3, ZNF629, C16orf96, COL5A2, FBXO21, EPHB6, FAM227A, PERM1, ZNF394, CWH43, RAD9B, IL6R, JARID2, TMC2, BCL9, RALGPS1, ZNF730, ABCB11, BAIAP2, MAPK11, TTC34, MAPKAPK5, LYRM7, ZMYND15, KDM8, EEIG1, KLHL9, DSEL, PCMTD2, CCDC89, CIZ1, PLA2G6, CEBPG, INVS, FOSL2, XRN1, PSAT1, ST3GAL3, ARG2, SWAP70, WASL, MAP9, LGR6, SMIM41, KIAA0319L, EPS8L2, MAOA, PLPP6, XKR5, PIGZ, GRAMD4, ZNF471, NUTM2B, CLDN3, SHANK1, SLC30A10, ARSA, VANGL2, ADGRB2, INSIG1, PCDHB4, PHOSPHO2, BCR, BHLHA15, VMAC, ZNF844, ADARB2, RIPK4, NOXA1, SIPA1L2, EXOSC3, SBF2, WDR7, ZBTB20, CCNA1, APMAP, ZNF396, IRGM, TMTC4, FER1L6, ENGASE, WSCD1, ZSCAN18, ZNF773, CDKL3, SET, SMURF2, TMEM44, PCDHB3, SEC22C, SEMA3G, CENPV, ATF4, PRSS1, RNF144A, PCDHGA2, APLP2, CCDC122, VWA2, DYRK1B, IDNK, MRRF, ABITRAM, OR2B6, ZNF391, NIPSNAP3B, ZNF585A, PPFIBP2, B9D1, PNMA3, FPGS, ELAPOR2, MAN2A2, LRRC75A, HSF4, SIRT3, RTL10, SEZ6L2, TSSK2, THTPA, ADAP1, MARCHF5, ZNF483, P2RY1, SOX11, TMEM179, ROPN1, PKN3, MTHFD2, ARMC6, TAT, ZBTB44, C1QTNF1, ZNF385B, PTCH1, YPEL1
Column: mmc2.xlsx-Table_S4_Down_DARO_vs_WT-Table_S4_The_down-regulated_genes_in_C4-2B_DARO_group_compared_to_C4-2B_WT_group

Paper: PMC13564067 (part 3 of 6)
